Paper: PMC7518889
Source: Rummagene, which extracts columns of genes from supplementary tables. Genes are given as human symbols even where the study used another organism, and not in the table's order.

Column: elife-61090-supp5.xlsx-Table-Gene
Caption: lines by targeted gene sequencing (Kuo et al., 2020), and identified multiple genetic alterations (**Supplementary file 5**)  Oncoplex sequencing results of the H3K27M-positive high grade glioma cell lines
Genes (15): TP53 NRAS RB1 CDKN2B H3-3A ASXL1 MYC H3C2 MYCN PTPRD PIK3CA ACVR1 MTOR MTAP CDKN2A
